Paper: PMC9959503
Gene lists read by software from the paper's tables and supplementary files (Rummagene). Names were converted to human gene symbols, whatever the organism studied; row order is not kept.

Column: tropicalmed-08-00098.nxml--Animal; tropicalmed-08-00098.nxml--Dogs
Caption: being 2310.9 m2 (95%CI: 2148.3–2479.8; D4) and the maximum 38,807.7 m2 (95%CI: 32,574.1–45,553.8; D9) (**Table 2**)  Home range of animals included in the studyD1D2D3D4D5D6D7D8D9Total mean
Genes (6): ACKR2, CENPX, DIO2, DIO3, MAB21L3, UBA7
